Source: Rummagene, which extracts columns of genes from supplementary tables. Genes are given as human symbols even where the study used another organism, and not in the table's order.

Genes (22): KLF7, FAM120B, ADK, PLAA, CD63, HSPA1A, CD163, SERPING1, ANKRD22, TIPE2, TNFSF12, MCEMP1, ICAM4, HSPA1B, CD14, FCGR1A, HLA-DQA2, CD36, PPP6R2, HLA-DRB5, TNFSF13, CDK16
Column: 42003_2025_7629_MOESM1_ESM.pdf-0-HLA-DQA1

Genes (16): IL27RA, JUN, ITGAM, TLR8, IL18, FOSB, C3AR1, ALDH1A1, LAP3, ZNF292, S100A8, IFIT2, MARCO, ZNF641, NCF1, S100A9
Column: 42003_2025_7629_MOESM1_ESM.pdf-0-FOS

Genes (33): DUSP1, ANTXR2, SNX2, TACC1, TAGLN2, HLA-A, HLA-DRB5, BACH2, BST2, S100A9, IRF7, EVI2B, LY9, LAMTOR5, PSMB8, S100A8, MAN2B1, NASP, CAP1, IRF1, H4C3, SF1, TLE5, SARAF, TLR10, CD52, IL4R, USP7, CCR7, ARHGAP4, RNF2, STAT1, HLA-B
Column: 42003_2025_7629_MOESM1_ESM.pdf-1-CD48

Genes (27): RUBCNL, EZR, RNASEH2B, PSMB10, DAD1, UBA52, TMEM123, YTHDC1, ABI1, BANF1, SNX9, PDE4B, TPT1, RAB35, RBM38, LCP1, SLC25A6, PSME2, POLR2L, CYTIP, PPP1CC, CORO1A, SOD1, UBALD2, PTPN6, LAPTM5, ACTB
Column: 42003_2025_7629_MOESM1_ESM.pdf-1-GAS5

Genes (294): KLF3, PHF23, CDH13, ATG101, STAT3, LACTB, RAC1, NXF1, SETD5, KDM5B, SERTAD2, CHCHD2, RPL37A, IFITM3, DSP, FBXO11, PEBP1, FGD6, H2AZ1, S100A14, DSC2, PSMB9, UXT, TPI1, ITPRIP, EIF4A3, PAFAH1B1, NENF, DNAJB6, AAMP, SRSF7, MYL12B, USP22, ABHD5, JDP2, H1-10, RNF227, LAMC2, CKS1B, PGK1, AK4, MAPK6, ANXA4, DDR1, UBAP1, F11R, CRYBG1, PSME1, KRT6B, AQP3, TM9SF3, NDUFAF4, MAFB, TMEM238, ALDOA, HEBP2, TAF15, COL27A1, YY1AP1, SDC1, SELENOK, PLEKHM2, KRT17, LUZP1, MORF4L2, ATP5MC3, STARD5, ADAM15, RGS2, ODC1, PPP1R18, PCBP1, SH3GLB1, PLEC, RAN, CA2, S100A8, CENPX, CRB3, LSM1, COXFA4L2, NPTN, KTN1, CTNNAL1, PRKDC, TIMM23, RIOK3, EIF5, FAT2, IER5L, KRT14, SERPINB4, OS9, BRD7, GNB4, PRRC2B, CDH3, DCXR, COPZ2, TPPP3, TCEA1, RNF213, EVPL, PRRC2C, PGRMC1, CKB, SKP1, TNFSF9, BAG3, LYPD3, PKM, ACTG1, HEXIM1, UBE2A, POU3F1, IMP3, OXSR1, EIF5A, GADD45A, SPPL2A, MAT2A, TAP1, OPTN, SRSF4, GSK3B, ENO1, CD44, CXCL2, SELENOS, UBE2Z, RASD1, MPZL2, ATN1, TPM4, MTLN, MPG, SF3B2, S100A11, ANKLE2, IMP4, CST3, LGALS7B, COX17, DENND2B, NAP1L4, TMEM259, DDT, TRIM28, PLK3, H2AX, FABP5, DNAJC7, PRXL2A, PRDX5, IDH3G, PITPNB, SPEN, CNOT12, LY6D, FLNB, MGST3, PICALM, ATP5F1B, CYCS, ACBD3, EIF2S3, SRRT, SBSN, KDM2A, ARPC5L, ADAMTS1, NECTIN2, ADIPOR1, NFKBIA, SMAP1, FOXQ1, CXADR, EMP3, USP47, CSNK1A1, CD59, MYH9, SZRD1, EWSR1, KRT16, RHOA, PPIB, ADH5, KRT31, ZNF267, ELOC, YY1, EIF4E2, ATRAID, NHSL3, HCAR3, CSTB, CD81, MAPRE1, LAMTOR3, HSPA6, ATP2B4, ANKRD37, TXN, PTPRF, HTRA1, YWHAB, ANXA8L1, JUP, PSMF1, NAA50, NEDD9, EHF, PFN1, STAP2, GJB5, NRG1, CDCA7L, TOMM20, JAG2, POLR2J, SMIM29, KHSRP, TNFRSF19, TFAP2A, SFN, GSTP1, SPINT1, PPIA, LAMA3, MAP7D1, SGMS1, SRPRA, GAPDH, ARF6, ABLIM1, KPNB1, IQGAP1, YWHAQ, CSNK1D, SERTAD3, TAGLN2, PPP1R14C, ACTN4, HBEGF, TLE4, ALKBH7, PHLDA2, GPC1, CMPK1, KRT6C, NDRG1, ANKRD11, MIF, KRT5, S100A7, S100A2, TRIP10, ETV3, COX8A, NASP, EIF1, CAMTA1, TMSB10, PGAM1, MTCH1, S100A10, NDUFS4, CCDC137, ATXN2L, PITHD1, GATA3, ZNF385A, S100A9, H3-3B, S100A16, LAMB4, CFL1, ARL4D, NCBP2AS2, RABGGTB, KRT6A, MIER1, RNASEK, HCAR2, DYNC1H1, SH3BGRL3, DDX39A, SPRR1B, RBCK1, ATP6V0C, P4HB, SPPL3, CDK12
Column: 42003_2025_7629_MOESM4_ESM.xlsx-Keratinocytes-Supplementary_Data_3_Cluster_unique_and_shared_DEgenes_of_keratinocytes_fibroblasts_pericytes_myofibroblasts_and_endothelial_cells

Genes (400): MRPL50, EPRS1, CENPU, RELB, COPS8, MRPL34, DPM3, HRAS, ANKRD9, GRINA, CEP57, SCAND1, EFNA1, ECH1, RPS10-NUDT3, MRPL11, ABCE1, RBPJ, HECTD1, FAF1, MCM7, MIS18BP1, RABL6, SLC25A11, ARHGEF5, H1-0, SLC38A2, CLPTM1L, DNAJC19, ANKRD12, FOS, DTYMK, RAB9A, SELENOI, PLEKHA1, ASPM, MRPS18C, TSSC4, BTAF1, MOB1A, WDR43, B4GALT2, MIB2, KPNA2, MRPL33, ALG3, KRR1, ATF3, TMA7, SUN1, RND3, MORC3, PPP2R5A, NDUFA2, TBCD, MAST4, ZBTB43, FXYD3, MLLT10, MT-ND3, JPT2, POLR3K, VSIR, NUP98, FIS1, PPP1R35, PTOV1, MRPS33, SMARCA2, TOB2, NCOA4, EMP1, RUSC1, FBXL5, SYNE2, MRPL37, BCL9L, MPDU1, NUDT5, URM1, EI24, CDK6, MRPL55, PARP1, ARID1A, DIP2B, FYRD1, SURF2, GART, JUNB, ZFC3H1, SQSTM1, TP53RK, NUBP2, UBXN6, RAMAC, RECQL, BGN, FUBP1, SCML1, BNIP3L, SIAH1, MYADM, NSMCE1, RASSF1, BCL2L12, GET3, ZFP36, HDAC3, CFAP68, FOSB, CFAP20, TNKS2, NDUFS5, PNKP, TRMT10C, CCNA2, CCDC25, OXR1, EMC10, PER1, TBL3, CENPB, RAB5A, NPM3, PPP5C, JAGN1, C1D, SEMA3F, VARS1, TRIP11, TRABD, STX12, MED19, ZCCHC8, MYC, MRPS28, EFCAB14, RBMX, PTGES, AGTRAP, MT1M, FEN1, SMS, NR4A1, PHF19, HNRNPUL1, JUN, NARF, HDDC2, MGAT1, ACAT1, RPL34, SACK1D, TIMMDC1, TPD52, EEIG1, CDKN2D, PRPF38B, DERL1, RASSF7, COA4, NFKBIZ, LRP10, LGALS3BP, GIT1, EML4, SIGMAR1, OGT, MASTL, ETNK1, ANLN, PHACTR4, ITGB1, IP6K2, NRBF2, PPP2R5E, SMIM14, PIP4P1, RCN2, UBE2C, COX16, ORC6, HIVEP2, HELLS, UPF1, ALDH9A1, SPATS2, DNAJA1, DNM2, SNX2, SLX9, RACGAP1, STAG1, SKA2, NCK1, MAP3K14, ACOT7, GTF2H5, STARD7, TRIM25, HYI, NOTCH2NLA, RAB3IP, FUOM, MKKS, PRPF31, PDCL3, POSTN, NDUFA3, SETD2, LMNB1, HDAC1, MRPS5, YIF1B, TLE3, DDX56, KCTD1, NR1D1, HDHD5, PRPF19, C1orf52, ATG4B, CCNL1, ADAR, TTLL12, MED28, DGKZ, GGH, CEBPZ, SMARCA4, MT1X, ZBTB7B, CHORDC1, ZBTB35, TSPAN13, RNASEH2C, MRPS23, RRM2, ZNF511, PLA2G4F, SPAG9, NT5C, JUND, GLRX5, PPRC1, PPP1CC, BCL11B, EMC8, SNX17, CDC20, PIP5K1A, CCNB1, PPP1R12A, PSIP1, CCDC186, OGDH, NIPBL, DDX41, ITPR3, VMA21, SCCPDH, ZNF800, CIAPIN1, FIBP, ABI1, N4BP2L2, NMRAL1, AGAP3, SSRP1, SLC7A1, MRPL15, NFKBID, DUSP1, PNISR, CISH, RCC1, TSPAN4, KCNK7, ADAMTS4, CDCA7, CHMP2B, TLE1, BIRC5, SAC3D1, CAVIN1, PAM16, PAFAH1B3, ENDOG, IRF1, PAXBP1, CDC25B, CEP55, MDFI, C8orf88, MBD3, GNL2, KEAP1, RNPEP, TBCA, MAP4K5, HMGB3, SMC1A, NDUFA11, CXCL14, TATDN1, CEBPD, TACC3, LIG1, FAAP20, BMP4, BLCAP, MRPL58, OTUB1, PAK4, TRAPPC4, SLC16A14, CTDSP2, DCD, NRM, SREBF1, VCL, CCNC, BACH1, STX10, FNIP1, ZNHIT3, HCFC1, CCND3, ZNF750, CLPTM1, DDX49, ORAI1, TMEM256, GPBP1, NQO2, TRA2A, BTG2, WIPI2, INTS6, GRK6, TROAP, SAV1, PUM3, UBR5, CCDC6, PIEZO1, MBP, CDC5L, SSBP2, UPF3B, RIF1, ALDH16A1, SMC2, CHCHD3, RWDD1, NOTCH1, BRMS1, KMT5A, TCERG1, AZI2, GAS2L1, INF2, MARCHF5, COPRS, DNTTIP1, PHB2, CCM2, NDUFAF3, ACAA1, ZNF24, CDC34, TARS1, CDKN3, UQCC3, CEP15, UBB, CYB5R1, USP34, WDFY2, GNL1, MGME1, BCL10, RPS19BP1, RBM5, RUVBL1, NAA15, ARL6IP6, PIN1, MYBL2, CDC123, PGP, SPATS2L, CENPK, ESF1, RNF11, BRI3BP, MCTS1, DIAPH3, FTSJ1
Column: 42003_2025_7629_MOESM4_ESM.xlsx-Keratinocytes-Unnamed_1

Genes (273): KLF13, PDZD11, GOT1, SUPT16H, MRPS25, TACSTD2, PTK6, EMC4, TSEN34, RALGPS2, SNW1, POLR1F, ALDH3B2, STIM1, RPL4, RTN3, SS18L2, ATP1A1, PGM2, CASZ1, MCL1, LITAF, SUCO, DSC1, STRN, RPL19, RB1CC1, EPHX3, LY6G6C, DBNDD2, BNIP3, PDHA1, SELENOP, PLIN2, SQOR, RPL37, TPR, IGSF8, RPS13, SIRT7, OGA, GSTA4, TRAPPC3, IPO7, DGCR6L, RAB35, FBLIM1, ZNF652, GAS6, ACP1, TSR1, CBR1, RTF1, NAPG, CTDSPL, ATP5IF1, SMARCC2, DCTPP1, TACC2, HINT2, IRF2BP2, SACK1A, UQCC4, DHRS1, NOTCH3, PSMC1, LLGL2, RARG, EIF3L, MVD, EEF1A1, SLMAP, TAX1BP3, SNX5, FBXO9, PLPP2, MYO1E, SMIM7, DBP, ANKRD22, DUSP22, IL6ST, HES4, STRN3, CDKN2B, TOM1L2, EPN2, KCNK6, SMC3, ATP2A2, EHD4, TECR, MAP4K4, EEF2K, STK24, RPL36, TGFA, RPS7, FBXL6, MYL12A, PTRH1, NPDC1, KCMF1, PRNP, PLSCR3, DHX36, LARS1, OSMR, COMMD6, LAMTOR4, CYP51A1, DHRS7, HSF1, FAM110C, TMEM45B, RPL10A, GALK1, ATP6V1D, SDHB, CAMSAP3, PRKD2, CAPNS2, SLC4A7, SCEL, PTGS1, MED4, MAPKAPK3, PPME1, VPS37B, RPS25, NBEAL2, KATNBL1, SSB, UFD1, ERP44, SLC25A25, CHIC2, LMAN1, SDCBP2, ATP6V1B2, CKAP4, DESI1, PCBD1, KDM5A, SLC75A1, UBE2D1, LEO1, TPD52L2, LSS, DPH1, EID1, MLX, SIAH2, UBC, NUCKS1, KDELR1, KRT2, DAPP1, SYTL1, DDB1, PSMD14, IFRD2, DPY30, NFKBIB, EPPK1, DAPK3, PACSIN3, PTPN1, EIF2B2, PSMD1, UBE2E3, GTF3C1, TMEM41A, UBE2V1, UFC1, NUDT8, ULK3, PIM3, CSNK1E, RPS14, CASP4, NFIX, SGPP2, RPL36A, HSPB8, PRKCD, SORD, ZC2HC1A, MYCBP2, BBC3, CLTA, NIPAL4, RRP36, RAB22A, METRNL, BICDL1, SOWAHC, PIM1, PPTC7, RSU1, TNIP1, OSBP, SMNDC1, ASPH, SRP19, CMIP, DEK, NXT1, WTAP, FARSB, SCP2, MT-CO1, SERPINB6, PSMG1, POLE4, NANS, DUT, ELF1, RPS9, IDH3A, YARS1, PLA2G3, STX6, TWF2, SIN3A, MPST, PPP1R11, PLA2G4E, ZPR1, USP53, VPS36, IER3, HS3ST6, TMPRSS4, APOBEC3A, ARHGEF1, VAMP2, RPS28, MRPL40, CYB5R2, ARID5B, G3BP2, SACK1C, AGO2, BLVRB, NMU, CLK3, PIK3C2G, WNK1, PELI1, BZW1, MAP3K2, COPZ1, GNAS, SLC10A6, MED15, PLEKHG5, DNAJC1, PRELID3B, ARL8A, RPL22L1, EIF4G3, MBD1, METTL9, NAGK, MZT2B, HMOX2, ESPN, ITGB1BP1, LOC102724428, SDHC, TUBGCP2, TUT7
Column: 42003_2025_7629_MOESM4_ESM.xlsx-Keratinocytes-Unnamed_2

Genes (27): PRDX1, NECTIN4, GOLGA4, MT-ND2, SF1, SLC25A3, HNRNPU, PABPC1, MT-ATP8, NDEL1, FGFR3, NPM1, RTN4, TRA2B, HNRNPDL, KDM6B, HSPE1, TCP1, DDX3X, HNRNPH1, COX4I1, CDKN1A, TAF1D, MT-ND1, IFFO2, HINT1, DDX21
Column: 42003_2025_7629_MOESM4_ESM.xlsx-Keratinocytes-Unnamed_3

Genes (172): HMGA1, HSPA4, CHPT1, MRPL3, SCPEP1, RBP1, IFI16, DPP7, NSFL1C, ZRANB2, MTUS1, PCNP, DNPH1, DDAH2, PTMS, CALML5, PPP2R1A, CRIP2, ATP5MC1, IGFBP7, SCAF11, ECHS1, IMPDH2, CYBA, IGFBP4, COMT, TMEM87A, SCGB1D2, MRPL24, GSN, HSPA5, TFCP2L1, FOXP1, RPS2, CTNNB1, SERINC3, SNRPD3, MRPS35, CCNI, SAT1, METTL26, SDC4, NFIB, SERF2, PCMTD1, UBALD2, KRT18, TAX1BP1, NDFIP1, CDA, NNMT, SRP72, SOCS3, RUNX1, CTNNBIP1, SPARC, GNAI3, GTF3A, XBP1, CCDC47, IFITM2, PHPT1, PSMD6, SLC12A2, NET1, PSMC5, CFD, PPFIBP1, FKBP4, ACSL3, IER2, FOXC1, FCGRT, BANF1, NUDT4, POLR2F, DNAJC15, NDUFA5, ITGB8, ATF4, EPHX1, ADIRF, RAD21, LTBP4, ARF5, ATP6V1F, H2AZ2, BUD23, ATG3, ELOB, SINHCAF, LMBRD1, EDF1, LAPTM4A, NR4A2, LGALS1, MBNL2, CSRP1, AVPI1, SEMA3C, ATP1B1, NFIC, NAA20, RNPC3, PTBP1, C15orf61, SNRPB, MRPL23, ZKSCAN1, TIMP3, DRAP1, NDRG2, TMSB4X, PCM1, SRSF3, TPD52L1, OXA1L, MRPL54, CD9, LDHB, LRATD1, TOMM5, COA3, DNAJA2, PLPP1, ADM, RBIS, SCGB2A1, MRPS6, PIP, MAGED2, G3BP1, PYGB, MRPL14, APRT, TNC, NFIA, DTWD1, ELF3, CCT2, PSMA4, GCSH, YWHAZ, MBD2, TCF25, SNRPD1, GJB6, TTC3, STAU1, SOX9, S100A13, PPP4R2, NAA38, PRDX4, ANKRD10, LAMP2, LSM4, CYSTM1, KLF9, CDK4, SPARCL1, MKNK2, AOPEP, TEX264, PURA, MAP2K2, PUF60, CITED4, FST, TRMT112, STOM, ETV6
Column: 42003_2025_7629_MOESM4_ESM.xlsx-Keratinocytes-Unnamed_4

Genes (530): YIF1B, NME4, DUSP4, TSPAN3, ANAPC11, ARF3, RPL13A, CISD3, SPON1, RCN1, STT3A, FGL2, CDC42EP5, TNC, SIGMAR1, GRHPR, UQCRQ, SPCS3, PDCD5, ALDH9A1, PSMA6, LSM7, VCAN, CTSB, RER1, LTBR, C1QBP, HNRNPR, SNRPD2, NPTX2, GPI, HSBP1, MTLN, SLC39A8, TXNDC15, MRPL27, ERCC1, POLR2E, COL1A1, TM9SF1, VDAC1, REXO2, PSMB5, CAPRIN1, PSMA4, TUBB6, P4HB, CSNK2B, MATR3, PRNP, FKBP2, KRTCAP2, SSU72, MYL12B, FSTL1, NOP10, EMILIN1, TIMM10, SRPX, SERPINH1, EIF6, MT-CO1, LOXL2, NUCB1, TXNDC17, PLIN3, CAVIN1, MANF, FGF7, PSMB2, PFN1, SDHC, ACTB, REL, HSD17B10, TPI1, RAB5IF, ITGAV, RNF149, KPNB1, FKBP1A, RAB13, MRPL3, IMPDH2, TWF1, RPS17, MRPL14, PDAP1, PRMT1, POLD4, JPT1, TOMM5, TMED10, CANX, IFI35, MVP, CTSL, RGS3, CAP1, PSMB9, HMGN1, PRKCSH, ADRM1, PSMD2, MGMT, ECHS1, FDPS, WDR1, LY6D, FKBP10, NDUFS6, PLOD3, ELL2, ARPC5L, CIAO1, DNAJB11, IFT57, S100A11, PGAM1, CNIH1, PRRX1, LAPTM4B, HSP90B1, WIPI1, DNPH1, COX16, TRIM44, UBE2M, KRT17, FKBP11, EIF5A, FIBP, ATP5F1A, PLOD1, MAD2L2, COPS6, PDIA6, ARHGDIA, IL1R1, PARK7, CCDC85B, PSMB4, IMP4, PA2G4, PLEC, CD63, CNIH4, RBX1, C1orf122, MAP4, LMAN1, MTDH, ZNRD2, CNN2, LITAF, POLR2L, RPS26, NME1, PSMD3, HSPA5, BOLA3, ZFP36L1, YIF1A, AEBP1, DNAJC15, EFEMP1, PUF60, SNRPD1, SRI, COX4I1, TPM3, CLTC, MRPL41, CCDC124, CKAP4, GADD45GIP1, CLPTM1, SERPINE2, PRELID1, SSR1, GTF2I, MRPS16, COL5A1, POLD2, MT1E, CYBC1, TIMM8B, KDELR2, PHPT1, PTGES, NDUFS5, ETFA, RPLP2, PSMB1, PHB1, MRPS15, PDIA4, ARCN1, SNU13, TXN2, AURKAIP1, PSMA3, TYMP, SEC13, STMP1, FLNA, PPP1R14B, CTSA, COPS7A, STING1, EFEMP2, SURF4, COX8A, S100A9, GGCT, TUFM, XRN2, ACTN4, PPP1CA, CTDSP2, POLR2F, NDUFS8, B4GALT1, SLC19A2, EDF1, DNTTIP2, SSBP4, PAXX, SUCLG1, LIMA1, BST2, NHP2, MRPL4, EIF3B, TWIST2, POLR2G, SND1, FLOT1, PSMD8, S100A10, SHC1, RAB2A, PARVA, COPB2, MRPL51, MXRA5, SSR4, SRA1, SSBP1, COX7A1, HBB, IFITM3, TUBB, COL6A3, SEC61G, VAMP5, UQCC2, NDUFAB1, AP2M1, PPT1, MVB12A, LMNA, HMGB1, LMAN2, MZT2B, CCT3, ACTR2, MRPS34, SNRPD3, SEC61B, RAB1A, S100A8, KRT16, CCT6A, XRCC5, EIF4EBP1, NDUFS3, VCP, ZNF593, ISG15, GTF3C6, FADS1, SRPRB, P3H1, COA3, KLF2, ATP5MC3, COX5A, DUSP23, LDHA, RCN3, PKM, CRELD2, CHID1, HIF1A, FOSB, NUTF2, ETHE1, SERPINB6, ATP5F1D, SSNA1, BANF1, TPM4, COL5A2, MRPL20, CALR, STOML2, TKT, TMEM176A, IFITM2, LDHB, DPM2, IGFBP4, PSMD7, RRBP1, FOXO3, NAA10, PTRHD1, PPIB, DDOST, IL32, ISOC2, PPDPF, RBMS1, AK2, RUNX1, COL6A1, PSMA5, PRDX4, CALM3, SNRPE, GAPDH, TBCB, PSMB10, OSMR, EBPL, DHRS4, TMEM208, NME2, PSME2, BGN, TMEM160, LAMTOR5, CD248, MLEC, HNRNPA3, CCT5, FAM20A, S100A16, MRPL24, FOS, TMEM248, THY1, MRPL55, LGALS1, RSU1, KRT5, PSMC4, MDH2, PPIC, SET, OSTC, PSMA7, PPA1, SRSF9, SNRPF, PDPN, CYP51A1, PPM1G, DRAP1, RPN1, NDUFB2, ILF3, RAD23B, SDF2L1, PPP4C, METRNL, S100A2, PSENEN, PSMD4, SPCS1, MSN, LSM4, EIF2S2, ALYREF, VCL, LAMTOR2, SH3BGRL3, TXNDC5, G3BP1, HNRNPA2B1, CAPNS1, MT-ND6, CALU, AQP1, AP2S1, COL6A2, CD320, FAAP20, MYL6, SMIM7, AGTRAP, ACTR3, CST3, RTN4, MIF, HM13, ZNF331, CMPK1, PRRX2, PRKDC, SSR3, SMIM29, GNG5, CFL1, GARS1, SERF2, PDIA3, RARRES2, SNRPC, MRPS7, APRT, FBN1, KRT14, BEST1, FAM174C, MRPL37, BAX, RANBP1, TMED9, MACROH2A1, PNP, HDDC2, TIMP1, EVA1B, FUOM, TIMM13, PSMC5, UBE2L3, GNAS, CIAO2B, YWHAB, ANPEP, TMEM141, FSTL3, TRIM47, TAF10, SAR1A, RASL11A, RAB5C, CDC37, LY6E, EPRS1, TGFBR2, PSMB3, PSMD6, HNRNPAB, CSRP2, PLAAT4, SNX17, PSMB6, SPCS2, REEP5, EIF3I, MRPL52, ARPC1B, CYC1, MRPL11, CYBA, KRT6A, MYDGF, GSPT1, MPZL1, NXT1, TMEM147, AXL, TUBA1B, C1R, ENO1, RPS2, NDUFB3, COPZ1, TMED3, LRRC59, NRDC, CXCL2, IKBIP, MT-ATP8, TRAPPC1, GNB2, RPN2, LSM12, PPIA, NDUFA6, TRAPPC5, EIF4G1, SRPRA, STAT3, TNFRSF1A, GALK1, PSMD13, UGCG, JOSD2, ATP5MC1, RNASEH2C, NDUFAF8, MRPL23, SDF4, PSMC3, TXNL4A, PCOLCE, ETFB, MT-ND4L, NUCB2, AHCY, COMMD1, SRM, SEC61A1, CCT7, IL24, NSFL1C, RAN, VTI1B, ELOVL1, TMEM165, GSTO1, DENR, TUBA1C, PTMS, BICC1
Column: 42003_2025_7629_MOESM4_ESM.xlsx-Fibroblasts-Supplementary_Data_3_Cluster_unique_and_shared_DEgenes_of_keratinocytes_fibroblasts_pericytes_myofibroblasts_and_endothelial_cells

Genes (271): KMT2E, C12orf57, RPS3A, MYC, CEBPB, ID1, PRPF31, CKB, HSPA1A, ANAPC16, ELF2, SOX4, RPL35A, CCNI, BAG3, ENY2, RPS15A, CMTM6, SERTAD1, RPL41, SMIM3, GLUL, HLA-E, FADS3, PHF5A, HSPA1B, BTG2, FHL1, RPL32, GEM, CDC42EP4, NOL7, CIRBP, EIF3L, DNAJB6, MAFB, SLC38A2, ARL4D, RNASE4, CAMK2N1, RNF13, A2M, CLK1, PPP1R10, CD55, DDIT4, SPSB3, LTBP4, NRN1, ZFAND5, NDFIP1, BDH2, CLSTN3, KLF9, RBP5, EMC3, CACYBP, LOX, PCBP2, H1-0, POLR1H, CITED2, JUN, UBB, PER1, PNRC1, SERINC1, BNIP3L, BTG3, SCGB2A2, RASD1, IL11RA, HSP90AB1, TNFAIP6, ERI3, HSPE1, NR2F2, MAP1LC3A, PDK4, SOD1, LOXL1, SYF2, ID2, EIF1, EWSR1, CDKN1A, COX7B, RNF130, RPL9, APOD, ANKRD12, RHOA, EIF1B, GADD45B, ETS2, ST13, H2AZ1, HNRNPH3, COPS2, BTG1, OAZ1, PID1, RPL10, DST, GSTM5, MUCL1, CAV1, CRYAB, STK24, TIMP3, CD9, ADIRF, CYBRD1, LDAF1, C5orf15, APOC1, RPS13, EPC1, TUBA1A, SBDS, ANP32B, RSRC2, SRSF5, CDKN1C, NEU1, NDRG2, URM1, RHEB, PCMT1, UFC1, TCP1, ARID5B, KIAA0930, IRF1, DARS1, CHIC2, ZBTB20, SAP18, CRLF1, NACA, SLC3A2, JUNB, SELENOK, CH25H, RPL5, PRELP, NUBP2, GPBP1, TXNIP, RPL39, PPP1R15A, KLF4, CCNL1, PNRC2, RBBP6, SEC22B, ANXA4, NOP53, CYGB, BRD2, DDIT3, DNAJA1, PDLIM7, PDE4DIP, DDAH2, HBP1, GSN, UBE2B, JMJD1C, RPL34, NUDT4, DDX6, ELN, FBLIM1, GPNMB, MAFF, STMN1, ABHD14B, CD302, CSRNP1, COPB1, NEGR1, TSC22D3, PRR16, ZFAND2A, UBC, EPHX1, CCNL2, RTCB, HSPB6, UBD, RPL30, VAT1, OSR2, THBS2, VEGFB, BRI3, RSRP1, HERPUD1, EIF4A2, CPXM2, NUDT22, S100A13, SELENBP1, DDX24, DNAJB4, MGAT1, MAP1B, HSPH1, CXXC5, RASSF8, RPL7, ID3, CPSF6, UPF3A, PTP4A2, MRPL18, CEBPD, RSL24D1, NPC2, MYLIP, ZNF106, POLR1D, RPS27, RND3, TAF7, TNXB, UBE2S, IER5L, MAP1LC3B, UBXN1, HDAC2, C7, N4BP2L2, EIF3E, DAZAP2, MAN1A1, RHOB, ORMDL1, ARID4B, SRSF3, UBL3, FAS, ERGIC3, CAMLG, MGP, UFM1, KRT1, RPL29, DDX39A, RPS4X, DDX5, RPL11, ANKRD10, TSC22D1, SELENOP, PSMD9, LAGE3, GAS6, DCD, OSER1, DNAJB1, ICAM2, TGIF1, NR3C1, INTS6, WSB1, C1orf198, TFPI, ARL6IP1, MICALL2
Column: 42003_2025_7629_MOESM4_ESM.xlsx-Fibroblasts-Unnamed_1

Genes (499): PANX1, NSUN2, IMPDH1, GLTP, EIF3J, CNDP2, TNFRSF1B, NET1, RAB21, SQLE, NUP58, ELK3, ADAMTSL4, CIBAR1, RCN2, CDK12, DOCK7, AP1S2, ADAM9, BABAM2, U2AF2, DDX49, LYAR, MRPL9, ITGAE, IDH3A, IAH1, BLOC1S4, POP5, PTPN1, IRAK1, PLPP3, FASN, RNF115, HGS, OGFR, RIOK1, ZMAT2, RHOT2, RASA3, ATP6V1D, BFAR, AGGF1, CHSY1, PNKP, TMBIM6, FKBP14, ABCF2, ERAL1, DFFA, SLC25A1, SLC4A7, PPFIBP1, PEX16, SPART, ZNF622, EMC8, SH3KBP1, ARL5A, PGAP6, LARP1, PIEZO1, B4GALT5, EID1, SLC39A4, CISD2, CDC37L1, SRP14, PAK1IP1, PROS1, GLMP, IFT25, DENND5A, B4GALT2, SEH1L, NUCKS1, PFDN6, RRP9, GSK3B, POLR1E, ANKRD17, CLIC6, LYPLA1, TMTC1, GLRX2, AFDN, PES1, ZNF638, SLC30A9, RAB7A, PPIH, ATXN2L, HERC2, THAP4, TXNDC9, F3, RIOK3, MARK3, MAGOHB, TANK, TSN, COMMD8, TRMT61A, G3BP2, PLXND1, NUDT16, GIPC1, BRIX1, MRPL58, NELFCD, MRAS, NBN, CMC1, HMOX2, SUPT4H1, MYBBP1A, NOP14, ACTL6A, GART, RPF2, RRS1, AFF4, AK4, SMPD1, ABRACL, PIP4K2A, CA12, SCARA3, TMUB1, ADPRS, SCO2, UQCRC2, ZNF800, NAP1L4, RBM22, QSOX1, MPHOSPH10, LRRC41, GRWD1, NAGLU, PTPRA, SLC39A13, IVNS1ABP, NRIP1, HEXA, STARD7, THRAP3, BYSL, PGM1, RUNX1T1, FMNL2, PPP5C, MFSD12, PPP2CA, HMGN2, GSK3A, DIMT1, HNRNPH2, DUS3L, ERGIC2, NDUFB5, EIF2AK1, BIN1, MIIP, API5, EXOSC5, CALM1, BCKDK, PRPF19, AFG3L2, MED13L, PPCS, RPIA, TRUB2, RNPEP, RUVBL1, NIPA2, CEP350, UBE2E1, POLE3, MED8, IK, SLC35F6, GAR1, UGP2, SLC20A1, SOAT1, TUBG1, KEAP1, CCAR1, AIFM2, MCC, PPP2CB, GTF2F1, GNPDA1, ARHGAP1, SURF2, SEMA3C, UBQLN2, TMX3, CUTA, MED15, DBNDD2, TRABD, PPIL4, NSMF, SNX8, PCF11, SREBF1, SERPINB2, DDX41, MRPL19, DOK5, CRTAP, NAGK, RIPOR1, TFRC, PNO1, KIF5B, MTHFD1L, UTP11, ITM2C, FAM204A, SLC25A28, RPS6KA4, RBM6, PLEKHB2, AGT, RALBP1, ITGB3, DDX56, CMTM7, EPB41L2, MICU2, PCED1A, TYW3, CCND3, RSBN1L, CDK10, CCDC6, PPFIA1, SF1, WDR77, CUEDC1, PHLDA3, UTP23, PAF1, ABHD5, KRR1, PLPPR2, ZFAND3, MRPL33, NOPCHAP1, HYAL2, NDUFV3, C14orf119, NCBP2, SPAG7, TRMT1, SCNM1, MED19, TMEM131, CDC73, UBE2G1, SUPT6H, DNM1L, UQCC4, NARS1, RING1, RFC2, SLCO3A1, CISH, SREK1, SFRP2, NCBP2AS2, NUDT5, WDR18, METTL1, NUDCD1, MYO9B, CIAPIN1, SAMM50, MRPS33, EGLN3, DPH1, MPC2, MFHAS1, MRPS11, ABL1, ACAA1, ECPAS, GNPNAT1, RDH11, MEAF6, AP1S1, TP53RK, NTPCR, ATP5IF1, ADSS2, UBTF, ZMPSTE24, HDGFL3, DDA1, DRG2, ST6GALNAC4, FH, EEF1E1, TRIB1, RBM42, ERVK3-1, APOL1, DLGAP4, DR1, MRPS17, HSF1, CRAT, UBA5, TFAM, MDK, PPP1CB, NOCT, TM4SF1, ZNF267, GPX3, MIA3, MIMS1, ZNF326, SLC50A1, GASK1B, COMMD5, ISCA1, LOC102724023, ZNF703, TCIRG1, DPP7, APEH, C1QTNF6, EMILIN2, GNL3, ATP2B4, ADAMTS2, PNPLA8, RABEPK, C18orf32, ZDHHC24, AKIRIN2, C11orf58, ATP6V1C1, DDX54, CTCF, DMAC1, SDC4, SLC25A24, NSD1, MRTFA, APP, USB1, EPSTI1, NELFE, CEBPZ, TMEM33, PDZRN3, TMX4, GPR108, TRIM27, DYRK4, NPM3, RBFA, DSEL, P3H4, ITPRIPL2, HDHD5, TSG101, SRP9, WBP11, NABP2, YRDC, TEAD4, AHI1, PGRMC2, BTF3, KRCC1, GNL2, STK25, WDR5, PGM3, MAPKAPK3, PTBP3, SIRPA, SGCE, TMEM9B, AIMP1, GSS, WDR46, MRPS10, TNFSF9, ADPGK, ENOPH1, HEXIM1, TATDN1, KHSRP, MRPS18A, PPP1R11, HPF1, TUSC3, TMEM115, TP53I11, CAPN2, MRPL40, CHMP1A, RNH1, HIC1, SMIM10L1, MAP3K20, SLC38A6, IL17RA, NCOR2, FAHD1, RWDD1, NABP1, RPL38, NXF1, USP3, BAZ1B, CCDC86, PUM1, MRPS28, JUND, RBM28, RALB, NECAP2, SRPK2, PTDSS1, QDPR, WDR13, EFCAB14, GOLGA7, ATF5, MYO1E, CMSS1, PMM1, SGTA, CDC34, ADAMTS4, GGT5, TMEM223, ACO2, TIAL1, PCYT1A, VMA21, GFER, TIMCC, TMEM87A, THAP7, THOC6, KPNA3, EML3, DCAF7, LRRC47, MKLN1, GTF2H3, GOLT1B, DHX30, TOR1A, METAP2, TMEM167B, MED4, DPY30, CS, SEPHS2, CCNQ, DDX1, TRAF7, FUBP1, MBD3, DKC1, EXOSC3, FARSB, AKT1S1, VOPP1, TUSC2, PDIA5, SPTAN1, PMPCB, PLK3, KARS1, RRP1, DNAJB12, DCTN1, MDFIC, POLR3K, ABI2, HMGXB3, PHF20, FAM120AOS, SLC38A5, MLST8, PMM2, STX12
Column: 42003_2025_7629_MOESM4_ESM.xlsx-Fibroblasts-Unnamed_2

Genes (329): PTGFR, CAMK1D, PTRH2, CD24, JUP, PPP1R18, IFNAR1, UGDH, TNRC6B, UBAP2L, PDGFD, EGR1, SNTA1, LSM8, MMP24OS, EAPP, HNRNPF, HGSNAT, NOP56, AGTR1, PBRM1, NCK1, CREB5, GPRC5A, ARHGEF12, GBE1, PIP4P2, LYST, FN3K, POLR2A, VPS13C, EIF4EBP3, HIGD2A, CAMK2D, SMIM14, SMARCA5, HPS1, KLC1, RENBP, OLFML1, KAT6B, EPB41L3, AFF1, APPL2, MARCHF2, GLIPR2, ACAT1, TBC1D2B, DYNLT3, ANTXR2, PBX1, ABLIM1, CARD19, CAPG, STOM, BLOC1S1, FKBP9, HMCN1, ZDHHC7, BOC, BMPR2, RNPS1, NIT2, GJA1, INTS10, C1QTNF7, PAMR1, CCBE1, DNM1, CAPS, TRAK2, MCOLN3, RHOQ, PALM, OGDH, SNX29, DENND4C, ILK, IDS, NQO2, CDC5L, PSMB8, ARHGAP12, PPP2R2A, YBX3, DPM3, RFNG, C12orf75, SMIM20, ITIH5, PKD1, ZNF358, IST1, SNAP23, POGLUT3, SDK1, NIBAN1, NDUFB4, ADGRA2, AUTS2, LIMS2, SNX21, ABCC9, PKDCC, BBLN, TRIO, NDUFA1, DKK1, STAM, CFH, OSBPL1A, LRIG3, GLT8D1, CPQ, BAIAP2, AP2B1, TLN2, EIF3A, HNRNPU, PRKAR1A, PRXL2C, SUN1, NAP1L1, SF3A3, CILP, ATP6AP2, CTDSP1, KCTD10, SH3GLB2, LRRC2, RPL37, ABI1, KLF3, NOP58, THBS3, CCNDBP1, ZDHHC1, FEZ1, CYP4B1, ALDH3A2, EEIG1, TPRG1L, AKR1C2, FUS, C1orf21, H2AJ, ECM2, EXT2, SUN2, MYH10, CNPPD1, OSR1, EIF2S3, MBNL2, IGSF10, LRRC58, RHBDF1, SRSF1, PKN2, KANK2, CYP20A1, PYGL, TNPO1, PCYOX1, MICAL1, TULP3, NCOA1, SGK1, SEC22C, EBF1, COL16A1, HSPB8, ABHD12, HRCT1, MLF2, SEMA3D, CTSD, MRPL16, PRUNE2, JAZF1, CYP27A1, FNIP1, MYCBP2, NUMA1, DNASE2, KLHL24, LGMN, MTSS1, LAMTOR4, HIGD1A, SLC7A8, THRA, ATP2B1, PHLDA1, TFDP2, CCND1, TMEM14A, FAM180B, VGLL4, SFXN3, HPGD, PMEPA1, DDB1, COPS3, PAQR3, SLC16A7, MAPT, BCL2L1, TSPAN8, PSD3, DDR2, S100A4, UBE2K, EPS8, OMD, HSD17B11, ATP5MG, GAA, RRAGD, SVBP, PLEKHG1, PRG4, SLC38A10, SP5, MTURN, S1PR2, RB1CC1, RAB32, TPCN1, FOXO1, C1QTNF2, MYOF, DTWD1, MPST, ANGPTL2, GFRA1, ZNF292, SMS, HSPB2, CSNK1D, TMEM214, HSD17B12, PCSK1N, TMEM243, DEXI, AAMDC, KMT2C, EEF1B2, SPOCK1, RPAIN, CBR3, PIN4, SNED1, EHD4, IRX5, UST, KMT2A, CNP, PDLIM3, DPYD, UBA2, STX7, ZDHHC9, AGAP1, KITLG, ANGPTL1, NTN1, CMTM3, MEGF6, PET100, FGFR1, ENTPD1, GDF15, MPLKIP, MARVELD1, PLAAT3, PINK1, PHYH, UTRN, SSPN, DYNLL1, UBAP1, CCDC50, PCOLCE2, SGCA, CCPG1, AFAP1L1, HNMT, FKBP7, RNMT, SMARCA2, GAS7, ANGPTL5, SUMO3, CPVL, CACUL1, APBB1IP, ZMIZ1, OSBPL9, PKN1, P4HA1, GOLIM4, AKAP13, KIDINS220, SLC2A4RG, KLHDC2, HSD17B14, RERE, ABCA9, RORA, ST3GAL5, SSC5D, ZMYM4, SLC17A5, CCSER2, SLPI, CGREF1, XRCC6, MCFD2, SYNE2, YPEL5, CPB1, SESTD1, PDLIM5, CD70, EIF1AX, HNRNPA1, GPCPD1, AMDHD2
Column: 42003_2025_7629_MOESM4_ESM.xlsx-Fibroblasts-Unnamed_3

Genes (90): GPX8, ZNF22, FYN, RBM3, GDI1, NID1, POLR2J, STIP1, NID2, SEC31A, HEBP2, TRPS1, PLXDC1, ATP6AP1, ARL2BP, PRDX2, CDC26, COCH, RRAGA, GLI3, PRRC2B, RNF187, GLG1, NFIC, MRPS18B, ECH1, DKK2, ZCRB1, NDN, FARP1, CBX5, LMF2, MRPL34, PCDH18, VPS28, OS9, IGF1, CUEDC2, TNN, YIPF3, ASPN, LRPAP1, PTGER3, TUSC1, HACD3, CRABP1, COX14, FNBP1, ANKRD11, ENHO, KDELR3, EIF3H, GNB4, TSPAN4, TGFB1I1, CSDE1, SNX6, RAB1B, CZIB, COPA, VAPA, CCDC107, PLPP5, SFRP1, VPS29, CPNE1, RSPO4, AKR7A2, RPS25, TSR2, DYNC1H1, RTF2, ANXA11, DNAJC4, AMOTL2, KRT6B, PRCP, MCUB, BCL7C, PTK7, CTNNA1, ANAPC5, TCEA1, YWHAE, DESI2, NRP2, MYADM, NDUFB10, NDUFS2, GSTK1
Column: 42003_2025_7629_MOESM4_ESM.xlsx-Fibroblasts-Unnamed_4

Paper: PMC11807148 (part 1 of 3)
